Paper: PMC11010651
Source: Rummagene, which extracts columns of genes from supplementary tables. Genes are given as human symbols even where the study used another organism, and not in the table's order.

Column: giae012.nxml-Table_1-Protein-encoding_gene
Genes (15): B4GALT1, CPB1, CTRB1, DPEP2, FAM20B, FAM3D, GOLM1, IL23R, ISLR2, KIN, LRPAP1, QSOX2, SEMA6A, TIE1, TPST2

Column: giae012.nxml-Table_2-Protein-encoding_gene
Genes (23): ABO, ADGRF5, ADH1B, ALPI, CD209, CD36, CHST11, CHST15, DSG2, ENG, GLCE, IGF1R, IL6ST, INSR, KDR, LIFR, LMAN2L, MET, NOTCH1, SELE, SELP, STOM, THSD1

Column: giae012.nxml-Table_3-Protein-encoding_gene
Genes (10): ADH1B, CPB1, CTRB1, IGF1R, INSR, KDR, MET, SELE, SELP, TIE1

Column: giae012_giga-d-23-00321_original_submission.pdf-5-Protein-_encoding_gene
Genes (14): B4GALT1, CPB1, CTRB1, DPEP2, FAM20B, FAM3D, GOLM1, IL23R, ISLR2, KIN, LRPAP1, QSOX2, SEMA6A, TIE1

Column: giae012_giga-d-23-00321_original_submission.pdf-7-Unnamed_3
Genes (14): ABO, ADGRF5, ADH1B, ALPI, CD36, IL6ST, KDR, LIFR, LMAN2L, MET, NOTCH1, SELE, SELP, STOM

Column: giae012_giga-d-23-00321_original_submission.pdf-8-ENG
Genes (8): CD209, CHST11, CHST15, DSG2, GLCE, IGF1R, INSR, THSD1

Column: giae012_giga-d-23-00321_original_submission.pdf-9-Protein-_encoding_gene; giae012_giga-d-23-00321_revision_1.pdf-10-Protein-_encoding_gene
Genes (6): CPB1, CTRB1, KDR, SELE, SELP, TIE1

Column: giae012_giga-d-23-00321_revision_1.pdf-8-Protein-_encoding_gene
Genes (10): ABO, ADGRF5, ALPI, IL6ST, KDR, LIFR, MET, NOTCH1, SELE, STOM

Column: giae012_supplemental_file.docx-0-Protein-encoding_gene
Genes (15): B3GNT2, C1GALT1C1, CDH5, CRYBB2, CXCL10, DOCK9, FAM177A1, FAM3B, GFRAL, IL3RA, JAG1, TEK, TLL1, TMPRSS11D, TNS2

Column: giae012_supplemental_file.docx-3-Gene
Genes (29): ABO, ADGRF5, ADH1B, ALPI, CHST11, CPB1, DPEP2, DSG2, ENG, FAM3D, GLCE, IGF1R, IL23R, IL6ST, INSR, ISLR2, KDR, LAMA1, LIFR, LMAN2L, LRPAP1, MET, NOTCH1, QSOX2, SELE, SELP, SEMA6A, THSD1, TIE1
